Paper: PMC11531701
Gene lists read by software from the paper's tables and supplementary files (Rummagene). Names were converted to human gene symbols, whatever the organism studied; row order is not kept.

Column: 12967_2024_Article_5808.nxml-Table_1-Gene_name
Genes (6): CTNNB1, SPP1, RUNX2, CXCL8, IL6, GAPDH
